Paper: PMC5800980
Gene lists read by software from the paper's tables and supplementary files (Rummagene). Names were converted to human gene symbols, whatever the organism studied; row order is not kept.

Column: v1.xml-Table_2-Protein
Genes (14): CDK2, RASGRF2, PAK6, FYN, RAP2B, GNA15, BRCA1, DIABLO, BAX, NAIP, PIK3CB, ATM, CDKN2B, MAP2K1
